Paper: PMC12821945
Gene lists read by software from the paper's tables and supplementary files (Rummagene). Names were converted to human gene symbols, whatever the organism studied; row order is not kept.

Column: 12014_2025_Article_9564.nxml-Table_3-Protein
Genes (103): CLU CD44 C1R A1BG ADA2 GC AGT PTGDS CFI SERPINI1 C5 FLNA FCGR3A WIF1 CFB F5 GAPDH PGK1 F13B ALB ANG SPARCL1 YWHAE C1QA HPX C1S SPOCK1 VSIG4 BLMH ALDOC IFI30 SERPINA1 OPTC CD59 ACTB C4B FN1 PROC FGA LAP3 MFAP2 CSF1R JCHAIN LUM CP PHB2 AZGP1 SERPINA5 AHSG SERPINA3 RELN VIM IGFBP6 APOA1 KNG1 SECTM1 GNS SERPINA4 ICOSLG LCP1 MAN1A1 SERPIND1 TPP1 KRT16 APOB CD163 APOC1 SERPINF1 MMP9 ENO1 C1QC SERPINB1 ITIH1 C1QB TTR APOA2 PFN1 SERPINA6 FGG C7 ECM1 CFD FSTL1 HRG RPL19 B2M AFM RBP4 EFEMP1 GSN ALDOA ABI3BP FGB S100A9 TPI1 CD14 HSPG2 TF SERPINC1 SERPINA7 APOE C3 CHI3L1

Column: 12014_2025_9564_MOESM2_ESM.xlsx-DEP_Tao_FUS_vs_control-Protein
Genes (157): WIF1 LOX H3C15 PGK1 CD14 CPE CLSTN1 RS1 SCG3 FCGR3A VSIG4 APLP2 QPCT KNG1 CHI3L1 SPOCK1 SERPINI1 SERPINA4 ICOSLG C5 LUM CPAMD8 PFN1 H1-2 AZGP1 PEBP4 F12 ACTB CFI GC H4C1 HSPG2 CHRDL1 F13B ANK2 GNS FBLN1 CSF1R SERPINA1 SH3BGRL3 APOC3 F9 C3 TPM3 PCOLCE ENO1 APOB C1R S100A9 FRZB MGP C1QA PROC KRT10 TPP1 ATP6AP1 AHSG EFEMP1 CUTA SPON1 ADA2 C4B PAPLN A2M ALDOC B4GALT1 IL6 FRMPD1 VGF SERPINB1 GSN VIM ITIH5 LAP3 PPA1 PARK7 RARRES2 ANG FSTL5 SERPINC1 SPARCL1 OAF LTBP2 NEGR1 PTGDS FN1 YWHAE SERPINA6 IGFBP7 CNTN1 RAD23B ORM1 RELN GGH HLA-C CD44 GRIA4 IFI30 ANXA1 FUCA2 CORO1A ASAH1 FAM3C CTSD CST3 CD59 SERPIND1 IGFBP2 B2M CRYM ITIH2 PCSK1N CHGB HYOU1 CFB GPX3 JCHAIN KRT2 ABI3BP C1S NPC2 MAN1A1 KRT1 SERPINA5 ARPC3 CLU FSTL1 CD163 TUBA1B F5 APOH APCS ENPP2 SECTM1 C1QC CHGA HNRNPA1 SOD1 CP SOD3 FBN1 MDH1 RBP3 IGFALS OPTC SPARC C1QB EIF3A IGFBP5 B4GAT1 PYGB MMP9 HRG PRSS1 LCP1 ALDOA APOA2

Column: 12014_2025_9564_MOESM2_ESM.xlsx-DEP_Komatsu_sarcoidosis_vs_cont-Protein
Genes (289): PEBP1 FDPS SEMA4D PRDX1 CD44 SERPING1 C1S EEF1A1 GNPDA2 KLKB1 AKR1A1 ARPC4 GART TECTB IFI30 PDIA4 ANXA5 CTSC VSIG4 CFI HCLS1 OSMR CRYAA ADA2 AZGP1 ANXA2 PVR SHBG ALDOC COTL1 C1QA CPB2 ARPC2 HSP90AB1 C1R FN1 HNRNPA2B1 NRP1 FGA PROZ HSPA5 NRP2 SERPINI1 SELL CHI3L1 ACY1 PSMB4 WIF1 SERPINA5 GLOD4 LYZ FTH1 COL6A3 NME1 CNTFR ERP29 C4B JAM2 PSMA6 ACTR2 C1QC ENO1 GALM IDH1 PLEC TYMP MAN1A1 PKM AXL AMBP SECTM1 HABP2 CFL1 FCN3 HBB SERPINB9 ANG PNP CP H1-0 C1QB CNDP2 LTF PSAP SERPINE1 ANGPTL7 CD14 PGD RNASE6 CDH11 PSMA2 GRN HSP90B1 MDH2 DPYSL2 DSG2 LCN2 CSF1R GDI1 KCTD12 GANAB GC COL2A1 ICOSLG AGT LYVE1 YWHAZ PPIB PSG9 FAH SERPINA4 TIMP1 PGK1 CHI3L2 MXRA8 CFD PGAM1 C7 B2M SERPINA7 HSPA1B FCGR3A H6PD PFN1 SERPINA3 CD84 GSR C2 HMGB2 TALDO1 SERPINA6 TAGLN2 NCSTN DBH GSTP1 ZNF529 G6PD B3GAT1 YWHAB ATRN ZNF138 APOB GALNT1 CDV3 LDHB CA2 CHIT1 YWHAG WARS1 APOA1 GSN ACTB HSP90AA1 CBR1 OLFML3 EMILIN2 EPDR1 F13B PLTP CDH6 PDIA6 CD163 MARCO LEFTY2 F13A1 SPOCK2 CTSH RBM26 FBP2 TPM4 THBS4 TKT GPNMB ING1 P4HB TBCA DNASE2 ACE ACTR3 NPEPPS PPIA SAA4 FERMT3 GAPDH H2BC21 CFHR1 CA1 CFH OLFML2B ERAP2 PLBD2 ACTBL2 CTSS KNG1 NEU1 PROC MAN2B1 GBP1 PTP4A3 SUCLG2 ANPEP ARPC1B SERPINB1 FUCA1 NPM1 LMAN2 ARHGDIA CPM PDIA3 GNS PTPRJ ATP5F1B A1BG COL15A1 KIAA1958 EPHB2 EIF2B2 HLA-DRB1 S100A9 PROCR CDH1 LAP3 CAPG ICAM1 NAGLU ALCAM GSTO1 MSN IGFBP6 TPP1 ARSB ITIH4 FLNA FGFBP2 MMP9 AFM ECM1 CHMP4A CAP1 WDR1 CA14 ACTN4 SERPINB6 ACO2 C1RL LRG1 ALDH1A1 SOD2 VIM VWF RBP4 CTSB SPOCK1 IL1R2 LTBP3 VCAM1 TTR NAGK AHSG VCL DSC2 PEPD ERAP1 PSMA3 EZR IL1RAP ANTXR1 MYDGF MST1 ABCC8 QDPR DPP3 CFB PSMB6 LTA4H ALDOA GPI RPIA C8A SERPINE3 YWHAE FBP1 PSMA4 LCP1 ABI3BP COL9A2 TFRC TGFBI COL4A2

Column: 12014_2025_9564_MOESM2_ESM.xlsx-DEP_Zhang_VKH_vs_control-Protein
Genes (54): CD59 FGB C1QB JCHAIN DLST SRSF7 RAB11A HPX BLMH HP APOA1 FGG SERPINA3 LMNA OPTC RPL26 MMP14 SPRR1B APOA2 S100A6 HSPA9 USP17L17 RPL24 TF RPL6 SPINK5 A1BG MFAP2 C1S FLNA ACTA1 RPL19 CP KNG1 KRT16 CAVIN1 ITIH1 ALB SERPINF1 C1QC AHSG RRBP1 PHB2 CD63 PTGDS ATRX DIRAS2 S100A14 SERPINA1 IGK C1QA APOC1 KRT7 RPL18A

Column: 12014_2025_9564_MOESM2_ESM.xlsx-DEP_Zhang_BU_vs_control-Protein
Genes (34): FGB KRT16 SERPINA1 APOE RETN C3 RPL19 C1QC C1QB BLMH PTGDS SLC4A1 AHSG TPI1 JCHAIN APOA1 FGG CLU TF ALB EFEMP1 SERPINA3 SERPINF1 HRG APOA4 PHB2 HBA1 APOC1 KRT6B HPX GSN CP MFAP2 APOA2

Column: 12014_2025_9564_MOESM2_ESM.xlsx-DEP_choi-Protein
Genes (61): C7 APOA1 IGFBP6 CD14 SERPINC1 SERPIND1 LRP2 C5 HSPG2 SERPINA1 C9 C6 SERPINI1 NRCAM RBP4 CFI GSN C8B LUM SERPINA3 CFD LSAMP CADM1 FSTL1 TPI1 CHL1 FGA NELL2 AFM KERA HRG ECM1 BTD C1QB FCGBP KNG1 AGT RELN VASN SBSN ITIH1 SPARCL1 MYOC CP SERPINA7 SERPINF2 FLG2 APOE CFB GAPDH JUP CLU F5 MASP1 C4B DSP VTN ALB CA3 C1QC RTBDN

Column: 12014_2025_9564_MOESM2_ESM.xlsx-Master-Protein
Genes (459): CST3 HNRNPA2B1 YWHAB TECTB PEBP1 TKT PDIA4 PEPD MAN2B1 ANXA1 SCG3 QDPR TFRC LMAN2 ACTN4 CFD CDV3 PPA1 FGG CDH1 PSAP SHBG GPNMB PGD YWHAG OPTC CLSTN1 MAN1A1 SERPINI1 AKR1A1 VIM CADM1 VCL OAF LCP1 HLA-DRB1 NRCAM ITIH1 SPRR1B CD84 CTSD FGFBP2 RBP3 SERPING1 PEBP4 KCTD12 RPL6 TF PCSK1N BLMH MARCO ASAH1 IGFBP5 CAP1 C1R OLFML3 NPM1 HSPG2 HSPA5 MASP1 CRYM RPL24 ANPEP H2BC21 DPP3 KRT7 ECM1 FUCA1 APOC1 ARPC1B B4GAT1 CUTA NCSTN LRP2 LRG1 CHGA ATP6AP1 ARPC3 JCHAIN ACTB PRSS1 CFH EZR DSP PSMA2 RPIA TYMP RBP4 LMNA C1RL ORM1 FLNA WIF1 C1QA AFM RELN PKM COL15A1 TPM3 ICOSLG COL2A1 NEGR1 HSP90AB1 GPI CD59 HBA1 RRBP1 KNG1 FSTL1 MMP14 LUM TAGLN2 CFHR1 RETN NPEPPS FSTL5 ALDOA IDH1 SPON1 GNPDA2 TBCA GLOD4 B4GALT1 FAM3C RPL18A H3C15 ADA2 FLG2 COTL1 C9 PNP PRDX1 LOX DPYSL2 CHI3L2 MST1 GC RBM26 HSP90AA1 SAA4 BTD SERPINB9 GSR ACTA1 C1QB C4B SERPINF2 RS1 GDI1 TIMP1 PSMB4 SEMA4D APOH C6 PLEC ACO2 FAH IGFBP7 TTR F13B CAPG S100A9 LTF DLST DSG2 FCN3 CDH11 CHIT1 CTSS SERPINA5 ITIH4 SH3BGRL3 ARPC4 TPI1 FRZB GSN LSAMP VASN RNASE6 CORO1A SERPINB6 OLFML2B FBP1 MFAP2 MMP9 ARHGDIA LYZ H6PD USP17L17 APOC3 AZGP1 ACTR2 VCAM1 PDIA3 CNTN1 PDIA6 CTSC SERPINA6 OSMR SRSF7 LEFTY2 SERPINB1 LCN2 SERPINE1 NAGK SPARCL1 PTP4A3 EIF3A LYVE1 SERPINA1 KRT1 SLC4A1 JAM2 ARPC2 GRIA4 PFN1 PTPRJ CAVIN1 FN1 IL1R2 FCGR3A COL4A2 SERPINE3 VTN A1BG MXRA8 FBLN1 TALDO1 NRP1 TPP1 FGB ERP29 ANK2 P4HB CD163 COL9A2 ACTBL2 CPE C1QC LDHB FUCA2 ALB CPM ABI3BP SERPINA4 GALNT1 MYOC CP ZNF138 AMBP HSPA1B AXL CDH6 GPX3 ACTR3 APLP2 IGFALS SERPINA3 ERAP2 CHGB PPIA MSN CD44 CFB HMGB2 H1-0 IL1RAP IGK FBP2 WDR1 APOA1 S100A14 HBB MGP GALM GRN HLA-C APCS IGFBP2 TGFBI ENPP2 HCLS1 ANGPTL7 FDPS CLU ALCAM NRP2 KERA CD63 CHRDL1 COL6A3 CFI ARSB CTSB KIAA1958 SELL SERPINF1 PGK1 KRT2 TPM4 CPAMD8 RAB11A LTBP2 H1-2 NEU1 G6PD CNTFR PGAM1 VGF FCGBP EEF1A1 CA14 A2M SBSN ANTXR1 VWF SOD1 PARK7 B2M B3GAT1 EPHB2 C2 FGA C1S CPB2 HRG YWHAZ MYDGF CRYAA RAD23B GART DBH CHI3L1 ABCC8 GNS RPL19 RPL26 NME1 EFEMP1 SERPINC1 F9 ANXA5 CA1 APOA4 FTH1 QPCT PAPLN ANXA2 CD14 ITIH2 PHB2 LAP3 F5 PLTP HABP2 PROZ YWHAE ICAM1 SECTM1 PROCR ATRN PCOLCE HSPA9 VSIG4 LTA4H MDH2 CBR1 FRMPD1 SUCLG2 F13A1 ERAP1 C3 IL6 SERPINA7 CA2 APOA2 KRT6B SPARC ACE PSG9 ENO1 FBN1 THBS4 C7 CHL1 PYGB DSC2 PSMA6 GBP1 SOD2 SPINK5 CA3 IFI30 RTBDN ALDH1A1 ATP5F1B HPX IGFBP6 NAGLU GSTO1 GANAB HNRNPA1 EPDR1 ANG ALDOC PPIB HSP90B1 ACY1 KRT16 AHSG KLKB1 C8B GSTP1 NELL2 WARS1 TUBA1B GAPDH DIRAS2 EMILIN2 HYOU1 KRT10 HP ITIH5 PTGDS PSMA4 PVR APOB CHMP4A MDH1 SPOCK2 APOE CSF1R PSMA3 F12 GGH JUP SPOCK1 C5 EIF2B2 PLBD2 AGT H4C1 ZNF529 PROC RARRES2 C8A ING1 ATRX SOD3 CNDP2 SERPIND1 PSMB6 CFL1 DNASE2 LTBP3 NPC2 FERMT3 CTSH S100A6
